Paper: PMC8789859
Source: Rummagene, which extracts columns of genes from supplementary tables. Genes are given as human symbols even where the study used another organism, and not in the table's order.

Column: 41392_2021_838_MOESM2_ESM.xlsx-Table_S5-Unnamed_4
Caption: tumors, 54.1-fold for the recurrent tumors, and 36.4-fold for the normal tissues (Supplementary Table **2**)  Supplementary Tables
Genes (1656): ABCA12, ABCA13, ABCA4, ABCB1, ABCB4, ABCC1, ABCD2, ABHD15, ABHD2, ABI3BP, ABLIM3, ABR, ABTB3, ACBD6, ACKR2, ACO1, ACOT7, ACSL4, ACSL6, ACSS3, ACTA2, ACTG2, ACTN2, ACTR5, ADAM12, ADAM18, ADAM22, ADAM32, ADAM9, ADAMTS12, ADAMTS14, ADAMTS16, ADAMTS3, ADCY2, ADCY9, ADGRB3, ADGRD1, ADGRG1, ADGRV1, ADI1, ADK, AFF2, AFG2A, AGAP1, AGAP3, AGBL1, AGBL4, AGMO, AGPS, AHCYL1, AHRR, AK5, AKAP11, AKAP12, AKAP6, ALK, ALOX15, ALPK2, AMBRA1, ANKRD24, ANKRD28, ANKRD33B, ANKRD42, ANKRD44, ANKRD52, ANKRD6, ANKRD7, ANKS1B, ANKS3, ANLN, ANO1, ANO3, ANO6, ANOS1, ANXA11, AOPEP, AP3B1, AP3D1, APELA, APOL3, APOL5, ARAP1, ARB2A, ARFGEF2, ARFIP1, ARHGAP17, ARHGAP22, ARHGAP24, ARHGAP25, ARHGAP26, ARHGAP35, ARHGAP42, ARHGEF1, ARHGEF11, ARID2, ARID4B, ARL13B, ARL15, ARL6IP1, ARL6IP6, ARMCX5-GPRASP2, ARMH4, ARNT2, ARPC2, ARPC3, ARRDC5, ARSB, ASB15, ASCC3, ASH1L, ASPH, ASTN2, ASXL1, ATE1, ATF7IP2, ATG10, ATG16L2, ATL1, ATP11B, ATP1B1, ATP2C2, ATP6V1E1, ATP7A, ATP8A1, ATRN, ATRNL1, AUTS2, AXIN1, AZIN1, B3GALT5, B4GALT5, BANK1, BAZ2A, BCAN, BCAR1, BCAS1, BCHE, BCL2L1, BCL7C, BCL9, BCR, BDH1, BFSP1, BICD1, BIRC6, BLTP1, BLTP3A, BMAL1, BMERB1, BMF, BMPR1A, BNC1, BNC2, BNIP3L, BPTF, BRAF, BRD1, BRD4, BRD9, BRINP2, BRINP3, BRMS1, BRSK2, BTBD2, BTBD3, BTBD9, BTC, C10orf67, C14orf180, C19orf18, C1QTNF7, C1orf105, C2, C3, C4orf33, C4orf36, C7orf57, C8B, C8orf34, CA14, CA8, CABLES1, CACNA1A, CACNA1D, CACNA1H, CACNA2D1, CACNB2, CADPS2, CAGE1, CALB1, CALCRL, CAMKK2, CAMKMT, CAMTA1, CAPN1, CAPN6, CAPSL, CARHSP1, CASP12, CASP2, CATSPERD, CATSPERZ, CAVIN4, CBFA2T2, CBFB, CBL, CBLN2, CC2D2A, CCDC122, CCDC170, CCDC171, CCDC178, CCDC18, CCDC191, CCDC47, CCDC60, CCDC68, CCDC91, CCM2L, CCNT1, CCNT2, CCP110, CCSER1, CD163, CD163L1, CD1D, CD200R1, CD3G, CD99L2, CDC16, CDC42BPB, CDC42BPG, CDC73, CDH1, CDH10, CDH12, CDH18, CDH2, CDH22, CDH9, CDHR3, CDK14, CDK5, CDK5RAP1, CDKAL1, CDX2, CELF1, CELF4, CELSR2, CENPC, CENPI, CENPK, CEP112, CEP126, CEP128, CEP135, CEP152, CEP170, CEP20, CERS4, CFAP206, CFAP221, CFAP300, CFAP36, CFAP47, CFAP52, CFH, CGGBP1, CHCHD6, CHD6, CHD8, CHD9, CHERP, CHM, CHST15, CHSY1, CHTOP, CLDN14, CLDN9, CLEC16A, CLEC9A, CLIP1, CLIP4, CLK1, CLVS1, CMBL, CMKLR1, CNKSR2, CNOT8, CNTN4, CNTN5, CNTN6, CNTNAP2, CNTNAP4, CNTNAP5, COG7, COL14A1, COL19A1, COL22A1, COL26A1, COL2A1, COLEC12, COMMD1, COMMD10, COQ5, CORIN, COX19, CPA4, CPAMD8, CPD, CPLX2, CPNE4, CPNE8, CPSF1, CPVL, CRAMP1, CREB5, CREBBP, CRLF3, CRMP1, CROT, CRY1, CSAD, CSGALNACT1, CSGALNACT2, CSMD1, CSMD2, CSMD3, CSNK1A1, CSNK1G1, CSPP1, CST8, CSTPP1, CTBP2, CTCF, CTDSPL2, CTNNA1, CTNNA2, CTNND2, CTPS1, CTSZ, CUBN, CUX1, CWC27, CXADR, CXXC1, CYB5R5, CYP19A1, CYP4F3, CYP7B1, CYTH3, DAAM1, DAAM2, DAB1, DAP, DARS1, DCDC2, DCDC2C, DCHS2, DCLK2, DCTN5, DDA1, DDAH1, DDRGK1, DENND1A, DENND1B, DENND4C, DENND5B, DEPTOR, DERL1, DGKB, DHX36, DHX8, DIAPH3, DIP2A, DIS3L2, DISP1, DLG2, DLG4, DLGAP1, DMAP1, DMBT1, DMD, DMXL1, DNAAF5, DNAAF8, DNAH17, DNAH3, DNAH5, DNAH6, DNAH8, DNAH9, DNAJA2, DNAJB11, DNAJC17, DNAJC5B, DNASE2B, DNER, DNM1, DNM2, DNM3, DNMT3B, DOCK8, DOK5, DOK6, DOP1A, DPP10, DPP8, DPY19L3, DPYD, DRC7, DRG1, DSCAM, DSCAML1, DSP, DSTYK, DTD1, DTL, DTNA, DTNB, DTWD2, DUS2, DUSP10, DYM, DYNC2H1, ECPAS, EEF1G, EEIG1, EEPD1, EFCAB6, EFNA3, EFNA4, EGFLAM, EGLN1, EIF6, ELFN1, ELK3, ELL, ELOVL1, ELOVL6, ELOVL7, EML4, EML6, ENKUR, ENOSF1, ENOX1, ENTPD7, EPB41, EPC2, EPHA3, EPHA6, EPN2, EPYC, ERBB4, ERC1, ERC2, ERCC3, ERCC4, ERN1, ERP44, ERVV-2, ESCO1, ESR1, ETNK1, ETNK2, ETS1, ETV6, EVC2, EXD2, EXOC3, EXOC6, EXOC6B, EXOG, EXT1, EYA1, EYA2, EYA4, EYS, F10, F13A1, F5, FAAP20, FADD, FADS6, FAM110A, FAM114A2, FAM117B, FAM120B, FAM120C, FAM13C, FAM151B, FAM219A, FAM8A1, FANCD2, FANCL, FANCM, FAS, FAT2, FAT3, FBLN2, FBXL13, FBXL14, FBXL19, FBXL7, FBXO10, FBXO11, FBXO15, FBXO36, FBXW11, FBXW7, FCGBP, FCHSD2, FCSK, FDFT1, FGF12, FGFR1, FGFR3, FGGY, FGL1, FHIT, FHOD3, FKBP5, FKBP8, FLNB, FLT1, FLT3, FMN2, FNBP1, FNBP1L, FNDC3A, FNDC3B, FOCAD, FOXO1, FOXP1, FOXP2, FOXP4, FPR2, FRK, FRMD3, FRMD6, FRMD8, FRMPD1, FSD1L, FSTL4, FSTL5, FTCDNL1, FTO, GABRB2, GABRB3, GAD2, GALM, GALNT13, GALNT14, GALNT17, GALNT7, GALNT8, GALNT9, GALNTL6, GARNL3, GATAD2A, GATAD2B, GBE1, GCAT, GCNT2, GDE1, GFM2, GFOD1, GFOD2, GGCX, GHR, GIGYF1, GINS1, GLIPR1L2, GLIS2, GLRA1, GLRB, GLTPD2, GLYR1, GMDS, GMEB1, GMIP, GML, GNA14, GNAQ, GNB1L, GNG12, GNG13, GNG4, GOLGA1, GOLGA2, GON4L, GPAT4, GPATCH4, GPC2, GPC3, GPC5, GPC6, GPD1L, GPLD1, GPR107, GPR160, GPRC5B, GPRIN2, GRAMD1A, GRAMD1C, GRB14, GREP1, GRID2, GRIK4, GRIN3A, GRIP1, GRM5, GRM8, GSDMA, GSG1L, GSK3B, GSPT1, GSTCD, GTF2I, GTF3C1, GYS1, H3-4, HACD2, HADHA, HAUS6, HCN1, HDGFL3, HDX, HELLS, HEPACAM2, HEPHL1, HERPUD2, HHAT, HIBADH, HIPK2, HM13, HNRNPC, HORMAD2, HOXA3, HPS4, HPSE2, HS3ST2, HS3ST4, HS6ST2, HSDL2, HSF2BP, HTR2A, HTR4, HTRA1, HTT, ICA1L, ICE1, IFFO1, IFT38, IFT80, IFT81, IGF2BP3, IGF2R, IGSF22, IKZF3, IL15, IL15RA, IL1RAPL1, IL1RAPL2, IL20RA, IL21R, IL23R, IL2RB, INO80D, INPP4B, INPP5A, INSR, INTS12, INTS7, IPCEF1, IQCK, IQSEC1, IRAK2, ITCH, ITFG1, ITGA1, ITGA7, ITGBL1, ITIH5, ITPR1, ITPR2, ITSN1, JADE1, JAK2, JAML, JAZF1, JKAMP, JPH4, JTB, KANK1, KANSL1L, KATNAL1, KATNIP, KAZN, KCNA2, KCNAB1, KCNAB2, KCNC3, KCND2, KCNE1, KCNH1, KCNH7, KCNH8, KCNJ3, KCNJ6, KCNK1, KCNMB2, KCNQ1, KCNT2, KCNU1, KCTD8, KDM2A, KDM4B, KDM4C, KDM6A, KDM8, KHDRBS1, KHDRBS2, KHNYN, KIAA0232, KIAA0930, KIAA1328, KIAA1549L, KIDINS220, KIF16B, KIF20B, KIF3C, KIN, KLC2, KLF11, KLF7, KLHL20, KLHL24, KLHL3, KLLN, KMT2C, KMT5B, KPNA4, KRCC1, KRTAP2-4, LAMA1, LAMA2, LAMA5, LARP4B, LASP1, LCMT1, LDAF1, LDAH, LDLRAD3, LDLRAD4, LEKR1, LGMN, LGR5, LGSN, LHFPL6, LIN28B, LIN52, LIN7C, LINGO2, LIPC, LMAN2, LMBR1, LMNTD1, LOXHD1, LPCAT1, LPP, LRIG3, LRMDA, LRP1B, LRRC49, LRRC69, LRRC8C, LRRC9, LRRFIP2, LRRIQ1, LRRK1, LRRK2, LSM4, LTBP3, LTK, LTN1, LUZP2, LYPD6, LYST, MACF1, MACROD2, MAD1L1, MADD, MAEA, MAGED1, MAGI2, MAK, MALRD1, MAOB, MAP1LC3A, MAP1LC3B2, MAP3K1, MAP3K13, MAP3K20, MAP3K5, MAP3K9, MAP4K5, MAPK14, MAPRE1, MAPT, MARF1, MAST1, MAST2, MATN4, MB, MCC, MCCC1, MCM8, MCM9, MDGA2, MDM2, MDM4, MDN1, ME1, MECOM, MED20, MED24, MED26, MED8, MEF2A, MEFV, MEGF9, MEI4, MEIOB, MEIS2, METTL22, METTL4, METTL8, MFF, MFSD11, MGAT1, MGAT4C, MGAT5B, MGMT, MGST3, MIA2, MIA3, MICAL2, MICAL3, MIPOL1, MKKS, MKLN1, MLIP, MLLT10, MNMIP1, MOB2, MORN1, MOSMO, MOV10L1, MPC1, MPC2, MPDZ, MPHOSPH9, MPPED2, MROH2B, MROH9, MRPL10, MRPL11, MRPL13, MRPL48, MRPS18A, MRS2, MRTFB, MS4A5, MSR1, MTCL1, MTDH, MTMR7, MTRFR, MTRR, MTUS1, MTUS2, MUC13, MVP, MXI1, MXRA7, MYG1, MYH11, MYH13, MYH9, MYLK, MYO10, MYO15A, MYO16, MYO1E, MYO6, MYOCD, MYOM1, MYPN, MYSM1, MYT1, NAALADL2, NACA, NALF1, NAV2, NBAS, NBEA, NCALD, NCBP1, NCKAP1, NCKAP5, NCOA3, NCOA6, NCOR2, NDFIP1, NDUFV2, NEBL, NEDD4L, NEDD9, NEGR1, NEK1, NEK11, NEK7, NELL2, NEURL4, NFASC, NFAT5, NFATC2, NFIB, NFIC, NFIX, NFX1, NFXL1, NHEJ1, NHS, NIBAN1, NID1, NIN, NKAIN3, NKD2, NKTR, NLGN1, NLGN2, NLGN3, NME8, NMNAT2, NNT, NOD1, NOL4L, NOTCH3, NPAS3, NPRL3, NPTN, NR2C1, NR3C1, NRG1, NRG3, NRIP1, NRXN1, NRXN2, NRXN3, NSD2, NSFL1C, NSL1, NSMCE1, NSMCE2, NSUN2, NT5DC1, NTRK3, NTSR1, NUBPL, NUDT13, NUSAP1, NWD1, NXPE1, NXPH1, OBSCN, OGDH, OPA1, OPCML, OPN4, OPRM1, OSBPL10, OSBPL2, OSBPL7, OTULIN, OVOL2, OXNAD1, P2RY6, P4HA1, PACC1, PACRG, PAK5, PALB2, PALLD, PAN3, PAPPA, PAPPA2, PAQR5, PAQR8, PAQR9, PARD3B, PARN, PARP8, PATJ, PAX5, PBRM1, PBX1, PC, PCDH15, PCDH7, PCDH9, PCLO, PCM1, PCMTD2, PCNT, PCNX4, PCSK2, PDE11A, PDE3B, PDE4D, PDGFC, PDGFD, PDILT, PDLIM5, PDLIM7, PDP2, PELP1, PEMT, PEPD, PEX14, PGBD5, PGLYRP3, PHACTR1, PHACTR3, PHAX, PHF20, PHKA1, PHLPP1, PIBF1, PIGU, PIK3C2B, PIK3C2G, PIK3R1, PIK3R2, PIK3R3, PILRA, PIP5KL1, PITPNM2, PIWIL2, PKHD1, PKIG, PKN2, PKNOX2, PKP3, PLAAT3, PLAG1, PLBD1, PLCB1, PLCB4, PLCE1, PLCH1, PLCXD2, PLD2, PLD5, PLEKHA6, PLEKHG1, PLEKHG6, PLEKHM3, PLIN5, PLOD2, PLPP1, PLPP4, PLPPR1, PLXNA4, PMM2, PNPLA7, POFUT1, POLD2, POLG, POLH, POLR3B, POU6F2, PPARGC1A, PPFIA1, PPFIBP1, PPL, PPM1H, PPME1, PPP1R16B, PPP1R9A, PPP2R2C, PPP5C, PPP6C, PPP6R3, PRCC, PRDM16, PREX1, PRIMA1, PRKACB, PRKCB, PRKD1, PRKDC, PRKG1, PRKN, PROCA1, PRORP, PROSER2, PRR16, PSD3, PSIP1, PSMD5, PSMF1, PSTPIP1, PTEN, PTGR2, PTK2B, PTK7, PTPN1, PTPN22, PTPN23, PTPN4, PTPN5, PTPRA, PTPRD, PTPRG, PTPRK, PTPRN2, PTPRQ, PTPRR, PTPRT, PUM1, PXDNL, PYGB, PYM1, QSOX1, QTMAN, R3HDM1, R3HDML, RAB10, RAB11FIP3, RAB14, RAB1B, RAB2A, RAB31, RAB44, RAB7A, RABEPK, RABGAP1, RABGAP1L, RABL6, RAC2, RAD18, RAD23B, RAD50, RAD51B, RAD54L2, RAI14, RALGAPA2, RALYL, RANBP17, RANBP3L, RAP1A, RAPGEF4, RAPGEF5, RARB, RASAL2, RASEF, RASSF8, RB1, RBBP4, RBFOX1, RBM10, RBM14-RBM4, RBM26, RBM27, RBM47, RBMS2, RBSN, RCAN1, RDH10, REDIC1, RERE, RETREG1, RFX3, RFX7, RGL1, RGMB, RGS21, RGS5, RGS6, RHBDL1, RHPN2, RICTOR, RIMS2, RIN2, RING1, RIPOR1, RIPOR2, RMDN3, RMND1, RNF144A, RNF150, RNF213, RNF216, RNF26, RNF32, RNF43, RNFT2, RNGTT, RORA, RPGRIP1, RPN2, RPP30, RPRD2, RPS6KA3, RRAGA, RRAGB, RREB1, RRM2, RRP1, RSPH9, RSPRY1, RSRC2, RTF2, RTL4, RTN3, RTN4RL1, RUNDC3B, RXRG, RYR3, S100A13, SAMD12, SAMD4A, SASH1, SBNO1, SCAF8, SCAI, SCAP, SCARB1, SCEL, SCFD1, SCG3, SCG5, SCN7A, SCNN1A, SCNN1B, SCRN1, SCTR, SDCCAG8, SDE2, SEC22C, SEC61A2, SELP, SEMA3A, SEMA3E, SEMA4A, SEMA5A, SEMA6B, SENP7, SERPINI1, SETBP1, SETD2, SFMBT2, SFSWAP, SFXN5, SGCZ, SGF29, SGK2, SGSM1, SGSM3, SH3BGR, SH3RF1, SH3RF3, SHANK2, SHB, SHC2, SHISA6, SHISA9, SHLD1, SHOC1, SIAH2, SIK2, SIL1, SIM1, SKAP1, SKIC8, SKP2, SLAIN2, SLC12A2, SLC12A4, SLC13A3, SLC16A1, SLC1A3, SLC22A25, SLC24A3, SLC25A13, SLC25A18, SLC25A21, SLC25A30, SLC26A7, SLC26A8, SLC28A3, SLC2A11, SLC2A13, SLC30A6, SLC35A3, SLC35E1, SLC35H1, SLC38A10, SLC39A11, SLC40A1, SLC44A5, SLC4A4, SLC4A5, SLC5A11, SLC67A1, SLC6A18, SLC6A19, SLC6A3, SLC6A4, SLC71A2, SLC7A1, SLC8A1, SLC9C2, SLC9D1, SLCO2A1, SLCO3A1, SLX4, SLX4IP, SMAD3, SMAP1, SMARCAD1, SMARCC1, SMCHD1, SMG1, SMTN, SMURF1, SMYD3, SNAP25, SNCAIP, SNRPA1, SNRPD1, SNTG1, SNTG2, SNX18, SNX24, SNX29, SNX5, SON, SORBS1, SORCS1, SOS2, SOST, SOX18, SOX5, SOX6, SOX8, SPAG16, SPAG17, SPAG9, SPATA16, SPATA7, SPATS2L, SPIDR, SPIRE1, SPOPL, SPRED2, SPRING1, SPRYD4, SPTB, SPTBN2, SRFBP1, SRPK1, SRPRB, SRRM4, SS18, SSBP2, SSBP3, SSR1, SSTR3, ST13, ST18, ST6GALNAC3, ST6GALNAC4, ST7L, ST8SIA2, STAG1, STARD13, STAT5B, STAU2, STIM1, STK11, STK3, STK31, STK32A, STK38L, STK4, STON1-GTF2A1L, STPG2, STRIP1, STT3B, STX6, STXBP5L, STXBP6, SUCLG2, SUGCT, SUSD4, SV2C, SYCP1, SYCP2L, SYNDIG1, SYNPO, SYT11, SYT17, SYT9, TAF4, TAF4B, TAF6, TAFA2, TAFA5, TANC1, TANC2, TANK, TASP1, TBC1D1, TBC1D14, TBC1D19, TBCE, TBL1X, TBXAS1, TCERG1, TCF7L1, TCF7L2, TCOF1, TCTA, TDRD5, TEC, TECTB, TEDC1, TELO2, TENM4, TERB1, TESC, TESK2, TFCP2L1, TFEC, TFIP11, TGS1, THADA, THRAP3, THSD7A, TIAM1, TLE1, TLK2, TLN1, TM4SF20, TMC4, TMC5, TMCC2, TMCO1, TMEFF2, TMEM106A, TMEM117, TMEM123, TMEM131, TMEM132B, TMEM132C, TMEM132D, TMEM144, TMEM14B, TMEM161B, TMEM170B, TMEM178B, TMEM221, TMEM233, TMEM248, TMEM38B, TMEM41B, TMEM50A, TMEM61, TMEM65, TMEM80, TMEM9, TMOD2, TMPO, TMPRSS7, TMTC1, TNFAIP8, TNFRSF11B, TNFRSF1A, TNIP1, TNK2, TNKS, TNR, TNRC6A, TNS3, TOP6BL, TOX2, TPRG1, TPRN, TPX2, TRAF3, TRAF5, TRAPPC11, TRAPPC9, TRDN, TRERF1, TRHDE, TRHR, TRIM33, TRMT11, TRMT44, TRPA1, TRPC5, TRPM3, TRPS1, TSC22D2, TSC22D4, TSGA10, TSHR, TSHZ2, TSNARE1, TSPAN5, TSPEAR, TSPOAP1, TTC23, TTC27, TTC28, TTC39B, TTC39C, TTLL11, TTLL5, TTPAL, TUBE1, TUSC3, TUT7, TXNL4A, TYW3, UBAP2, UBE2D3, UBE2QL1, UBE2V2, UBE3A, UBE3D, UBE4B, UBN1, UBN2, UGGT2, UGT3A1, UGT3A2, UNC13B, UNC5D, UQCC1, USH2A, USP11, USP15, USP22, USP31, USP33, USP34, USP49, USP6NL, USP7, UTRN, VAT1L, VAV1, VAV2, VEZT, VKORC1L1, VLDLR, VMP1, VPS13B, VPS13C, VPS35L, VRK2, VTI1A, VWC2, VWF, WAPL, WARS2, WASF3, WASHC5, WASL, WBP2NL, WDR41, WDR46, WDR59, WDR64, WDR7, WFIKKN1, WNK1, WNK2, WNK3, WNT5B, WSB2, WWOX, WWP1, XKR4, XKR6, XPR1, XYLT1, YEATS2, YIPF3, YPEL2, ZAN, ZBTB20, ZC2HC1B, ZC3H15, ZC3HAV1, ZCCHC2, ZCCHC8, ZDHHC14, ZDHHC15, ZFAND3, ZFAT, ZFHX4, ZFP64, ZFPM2, ZFR, ZFYVE26, ZFYVE9, ZHX2, ZHX3, ZMAT4, ZNF136, ZNF14, ZNF148, ZNF16, ZNF217, ZNF253, ZNF274, ZNF280D, ZNF319, ZNF343, ZNF346, ZNF385B, ZNF407, ZNF423, ZNF468, ZNF483, ZNF626, ZNF646, ZNF682, ZNF710, ZNF714, ZNF746, ZNF75A, ZNF8, ZNF827, ZNFX1, ZNRF1, ZSCAN18, ZSWIM4, ZWILCH, ZZEF1

Column: 41392_2021_838_MOESM2_ESM.xlsx-Table_S14-Unnamed_1
Caption: tumors, 54.1-fold for the recurrent tumors, and 36.4-fold for the normal tissues (Supplementary Table **2**)  Supplementary Tables
Genes (490): ABCA4, ACOT12, ACP2, ACSL4, ACTR6, ADAM2, ADAMTS16, ADCY10, ADCY8, ADGRG6, ADI1, AGFG1, AGTR1, AGTR2, AHNAK, ALS2, AMT, AMZ1, ANAPC4, ANKMY2, ANKRD13B, ANKRD6, ARFRP1, ARHGEF1, ARHGEF10, ARHGEF6, ARID1A, ARL2, ASTN2, ATCAY, ATF5, ATP1A4, ATP2B3, ATP6V0A1, B4GALT5, BIN2, BMPR2, BPIFB4, BRDT, BRF1, BRSK2, BSN, BSX, C1orf74, C2CD3, C8G, C9orf85, CAMK2B, CARMIL1, CASS4, CAVIN2, CBX2, CCDC146, CCDC175, CCDC180, CCDC82, CCDC88B, CCNB3, CCPG1, CD109, CD1A, CD37, CDC14A, CDC5L, CDH13, CDH23, CDH26, CDHR4, CDKL2, CDS2, CELSR3, CEP104, CEP152, CERKL, CES5A, CFAP20DC, CFAP44, CFAP46, CFAP47, CHEK2, CHTOP, CKAP2, CKAP2L, CNTNAP2, COMTD1, CPA1, CPD, CPXM2, CRIM1, CRIPT, CRLF1, CSMD3, CSNK1E, CSPP1, CTC1, CTNNB1, CTSA, CTSW, CUBN, CYLC1, CYP20A1, CYREN, DACT1, DCAF1, DDI2, DENND3, DENND5A, DGCR8, DHX16, DIAPH1, DIDO1, DIPK1B, DMXL1, DNAH11, DNAH14, DNAJB2, DNAJC16, DPEP1, DPYSL2, DST, DYM, DZIP3, EFEMP1, EFHC2, EIF3B, EIF4ENIF1, EML2, EML4, ENDOV, EPHA4, EPHA8, EPN1, ETV4, EVC, F8, FAAH, FAM161A, FAM217A, FAM76A, FAT2, FBH1, FBN2, FBN3, FBP2, FBXO15, FBXO2, FCSK, FER, FGG, FIGNL1, FMN1, FMNL2, FOXA3, FOXJ1, FOXK1, FPGT, FREM2, FRMD3, FSBP, GABRB1, GABRB2, GBP3, GCC2, GCN1, GDPGP1, GFER, GID4, GIPC3, GLI1, GLIS1, GLYATL3, GOLGA5, GPR20, GPR45, GPR52, GPR83, GPSM1, GPT, GRB14, GRID2, GRID2IP, GRK7, GRM8, HCRTR2, HDAC3, HDX, HELZ, HERC3, HMCN1, HOXA10, HS3ST5, HS6ST3, HSPG2, HVCN1, IARS2, IDUA, IFT81, IGHMBP2, IL10, ITGA8, ITK, ITPRIPL1, JAKMIP2, JMJD1C, KCNA6, KCNIP1, KCNT1, KCNV2, KCTD1, KIAA1328, KIF15, KIF1B, KLHL12, KLHL18, KMT2A, KMT2D, KNTC1, KRT79, KRTAP13-1, KRTAP19-5, KRTAP2-2, LAMA2, LAMB1, LCE1A, LDB1, LEKR1, LGALS8, LHX1, LHX5, LIAT1, LILRA5, LIPH, LMTK1, LNPEP, LONRF2, LOXHD1, LRIT2, LRP1B, LRRC14B, LRRC55, LRRC8D, LRRD1, LRRIQ1, LRRN4, LTBP1, LYST, LZTR1, MAGEB5, MAIP1, MAP3K4, MAST3, MBOAT2, MCF2L, MCMBP, MED1, MEF2D, MEGF10, MEGF11, METTL23, MGAT4C, MINDY2, MLLT10, MORC1, MOS, MPDZ, MPHOSPH9, MRC2, MRPL18, MS4A1, MUC17, MUC19, MUC21, MUCL3, MYO3A, MYO3B, N4BP3, NALF1, NAV3, NCAN, NEDD4L, NETO2, NEUROD6, NFE2L2, NFS1, NIN, NIPBL, NKIRAS2, NKX3-2, NMBR, NOL6, NOS3, NPBWR1, NPHP3, NSD1, NT5C3B, NUP214, NXPE1, NYX, OGFR, OGG1, OPA1, OPHN1, OR2L5, OR5J2, OXTR, PACSIN2, PADI6, PAN2, PANX3, PAPPA, PARP9, PCDHGB1, PCM1, PDC, PDLIM5, PEAK1, PHACTR4, PHF10, PJA2, PLA2G7, PLEC, PLEKHH2, PLK4, PNMA2, POU2F1, PPM1G, PPP6R1, PRCC, PRG4, PRKCSH, PRKD1, PRMT6, PRR14, PRSS55, PSMD4, PTK2, PTRH1, PUDP, PWWP3B, PXYLP1, PYDC2, QRICH2, RANBP10, RBM43, RBMXL3, RCCD1, RCOR1, RDH12, RELN, RHBDF1, RHOXF1, RIC8B, RNF213, RNF32, RSPH6A, RUNX1T1, SART3, SBSN, SCHIP1, SCUBE2, SEC24C, SELE, SELENOS, SETD2, SETX, SH3BP1, SKA3, SLC12A5, SLC25A27, SLC25A36, SLC25A37, SLC27A6, SLC2A5, SLC33A1, SLC45A2, SLITRK1, SMARCA4, SMC2, SMG7, SMIM24, SMOX, SNRPD2, SNTG1, SNX14, SORCS3, SPACA7, SPAG17, SPATA24, SPCS2, SPINK8, SPTA1, ST8SIA5, STARD9, SUGCT, SUSD4, SYN1, SYNE1, TAFA2, TAMALIN, TANC1, TBX10, TBX21, TDP2, TDRD6, TEK, TEX38, TEX44, TF, TGDS, THEM6, TIA1, TIAM2, TICRR, TIMD4, TLR6, TLR7, TLR8, TMC4, TMC6, TMEM132D, TMEM161B, TMEM221, TMEM235, TMEM240, TMPRSS11A, TNFSF15, TOP2A, TOR2A, TP53, TPCN1, TRAPPC8, TRDN, TRIM66, TRIOBP, TRIP12, TRIP6, TRNAU1AP, TRPA1, TRPS1, TRPV6, TSPAN18, TTN, TYK2, UBE2D3, UBE2J1, UBQLN1, UBXN11, UGT3A1, ULK1, UNK, URI1, USP49, VPS13A, VPS52, VSIG10, VWCE, WASHC5, WDR87, WNK2, WNT7B, XKR7, XPO1, XPO7, XRCC1, YEATS4, ZCWPW1, ZFHX4, ZFP64, ZHX3, ZNF154, ZNF169, ZNF182, ZNF224, ZNF257, ZNF283, ZNF423, ZNF429, ZNF43, ZNF471, ZNF501, ZNF530, ZNF532, ZNF575, ZNF71, ZNF780B, ZNF804B, ZNF831, ZP4, ZSCAN31, ZSCAN5B

Column: 41392_2021_838_MOESM2_ESM.xlsx-Table_S15-Unnamed_4
Caption: tumors, 54.1-fold for the recurrent tumors, and 36.4-fold for the normal tissues (Supplementary Table **2**)  Supplementary Tables
Genes (199): ADAMTS3, AFF2, AHRR, AKAP6, ANKRD24, ANKRD6, ANKS1B, ARHGAP25, ARNT2, ARPC3, ASIC2, ATP2C1, ATP7A, ATXN7L3B, AUH, AXIN1, BICD1, BNC2, BRSK2, C12orf42, C3, C7orf57, CACNA1A, CADM2, CAMKK2, CCDC178, CCSER1, CDH1, CDON, CEMIP, CEP112, CEP20, CEP83, CHM, CLDN14, CLEC17A, CLEC9A, CNTNAP2, CPS1, CPVL, CRADD, CREB5, CSMD1, CUX2, DACH2, DENND1B, DENND5B, DMXL1, DPYD, DRG1, DSTYK, EEPD1, EGF, ELFN1, ELK3, ELL, ELMO1, EPYC, ERBB4, ERCC3, ETNK1, EXD2, EXOC6B, FANCD2, FBXO28, FGD6, FGF12, FHIT, FRMD3, FRY, FSTL5, GALNT13, GALNT17, GAPVD1, GAS2L3, GMDS, GNA13, GNAQ, GNG4, GPC6, GRIA2, GSTCD, H3-4, HCN1, HEPHL1, HIPK1, HS6ST2, ICE1, IFT81, IKBIP, IL23R, IMPG1, INTS12, IRAG1, IRAK2, ITGBL1, JADE1, JAK2, KCNMB4, KDM4C, KLF12, LAMA1, LRP1B, MACROD2, MALRD1, MAP3K13, MDGA2, MED20, METTL8, MGAT4C, MICAL2, MIPOL1, MPPED2, MRPL42, MTAP, MTHFD1L, MTUS2, MYH13, MYO10, NAALADL2, NCOA3, NEK1, NFIB, NID1, NLGN1, NRG1, NRXN1, NRXN3, NSL1, OPRM1, OTULIN, P3H2, PDGFD, PDLIM5, PHACTR1, PHKA1, PIGQ, PLA2G4A, PLIN4, PLPPR1, POU6F2, PPP2R2C, PRKCH, PRKD1, PRR16, PTPRG, RASSF9, RB1, RHBDL2, RIPK2, RNF144A, RNF213, RREB1, RUFY3, SCAF8, SCN7A, SEMA4A, SERPINA1, SH3BGR, SHISA6, SHOC1, SLC25A21, SLC28A3, SLC4A4, SMARCAD1, SOX5, SSBP3, SSR1, STARD7, STK11, STK3, STK38L, SUSD3, SYNE1, SYT11, TAFA2, TDRD5, TFEC, TLK2, TMCC3, TMEM106A, TMEM132C, TMPRSS7, TNFAIP8, TRAPPC9, TRPA1, TSHZ2, TTC28, UQCC1, USH2A, UXS1, VKORC1L1, XKR4, ZC3H15, ZDHHC15, ZNF14, ZNF253, ZNF483, ZNF609
